Paper: PMC10304623
Source: Rummagene, which extracts columns of genes from supplementary tables. Genes are given as human symbols even where the study used another organism, and not in the table's order.

Column: 12906_2023_4043_MOESM1_ESM.pdf-0-Gene_Name
Caption: changes were calculated by the 2−∆∆Ct method (Primer information is shown in the Supplementary **table**)  Supplementary Material 1
Genes (5): NDUFA1, GAPDH, NDUFC1, NDUFB1, NQO1
